Gene lists read by software from the paper's tables and supplementary files (Rummagene). Names were converted to human gene symbols, whatever the organism studied; row order is not kept.

Genes (6): ABCA1, ATXN2, CETP, LIPC, NECTIN2, ZNF335
Column: main.nxml--Nearest_Gene
Caption: (beta-coefficients and standard errors) with AMD risk for the 34 genome-wide significant variants (see **Table 1**)  Lipid-Related Genetic Variants Associated with Age-Related Macular Degeneration Risk at a Bonferroni-Corrected Level of SignificanceHDL-cABCA1ATXN2LIPCCETPPVRL2LILRB2/LILRA5ZNF335

Paper: PMC5526457
